Paper: PMC8052404
Gene lists read by software from the paper's tables and supplementary files (Rummagene). Names were converted to human gene symbols, whatever the organism studied; row order is not kept.

Column: 41698_2021_170_MOESM4_ESM.xlsx-Pre_Post_Afatinibshared_variant-version_2_4
Caption: Supplementary Data 1
Genes (91): NF2 NTRK2 TP53 SRC ERBB3 NBPF26 MERTK SMO ERBB4 C11orf65 KRAS ABL1 AXL TARDBP FGFR3 NOTCH3 CTNNB1 VHL ROS1 ERBB2 MET FBXW7 NRAS JAK3 ALK CDKN2A NOTCH2 RB1 CDK4 PIK3R1 EPHA2 NBPF19 AKT1 KDR MYC KIT IDH2 KDM4B NTRK3 STK11 PDGFRB ATM PIK3CG MDM2 FLT3 HES6 DDR2 NDRG1 RET RAF1 BRCA2 CCND1 TSC2 NOTCH1 PTPN11 TSC1 FGFR2 CREBBP RAC1 PDGFRA APC PTEN PTCH1 FGFR1 AKT3 NRG1 IGF1R JAK2 NTRK1 MAP3K1 RAC2 NF1 FGFR4 BRCA1 MAP3K4 MTOR CFTR JAK1 MAP2K2 CD274 MAP2K4 EGFR MAP2K1 IDH1 BRAF SH2D2A IL7R PIK3C2B SMAD4 HGF BCL2L11

Column: 41698_2021_170_MOESM4_ESM.xlsx-Pre-Afatinib_specific_variant-version_2_4
Caption: Supplementary Data 1
Genes (40): FGFR1 CYP4A22 CLVS1 ERBB4 JAK1 PTEN EGFR NTRK2 RAC2 B2M ALK NOTCH1 KDR IGF1R IDH2 ETF1 OGDH MAP3K4 RB1 PDSS2 MTOR ATM FLT3 MAP3K1 PIK3CG JARID2 CACNA1A GALNT18 GUCY1A1 BRAF RAC1 NEURL1 HGF NF2 NBPF14 POLD3 UPF2 RET ROS1 ACTL6B

Column: 41698_2021_170_MOESM4_ESM.xlsx-Post_Afatinib_specific_variant-Hugo_Symbol
Caption: Supplementary Data 1
Genes (35): TPSG1 ZFYVE1 KIT NTRK3 ALK AXL CNOT2 DDR2 MAP2K4 ORAI2 ERBB4 RAF1 ROS1 BICD1 FGFR2 TRDN RB1 MDM2 CD274 UBTD1 DYNLT2B UBE2F JAK1 NDUFAF5 RAC1 AKT1 MAP3K4 UNC5A PTCH1 MAP2K1 ERBB3 JAK3 NOTCH1 PCNX2 FGFR4
